Paper: PMC13726241
Source: Rummagene, which extracts columns of genes from supplementary tables. Genes are given as human symbols even where the study used another organism, and not in the table's order.

Column: v1.xml-Table_3-Gene_Name
Genes (5): TXN F5 SELENOP FTL PFN1

Column: 12886_2026_4847_MOESM1_ESM.xlsx-Proteins-GeneName
Genes (804): CSTA GSTO1 ATRN PGLYRP2 ING2 EFNB2 LMAN1 IL6ST COL4A2 PDCD6IP PSME2 JCHAIN DSC1 FETUB OAF HSPD1 COL1A1 SELENBP1 HSPA8 CAPN1 PI16 KRT2 RAN SUN3 SPARC LGMN ATP6AP1 GGH APOC2 RAD23B HSPA5 TGM2 ORM2 IDH1 CP CHL1 ITIH2 RBP3 KRT8 PRSS35 OLFM1 WDR1 IGFBP7 HAPLN3 SIAE SORCS1 LUM SELENOF VCAM1 CUTA HBD CLU ANXA2 CLSTN1 CRYAA KRT5 PSAP SEZ6 CPN1 LYZ FGG GRN CFB SDC4 CD14 C6 SERPINI1 SERPINA4 C1QC LCAT IGFBP4 CPEB1 GOT1 PIK3IP1 GANAB LACRT COL1A2 C8G PRELP LASP1 IARS1 BLVRB KCTD12 HP NECTIN1 CSTB CDON THBS4 LCN2 IGFBP3 SERPINA10 CNTN1 RAB1A CFI PLTP C9 CLSTN2 CRP CD44 ACLY TREML1 SCGB1D1 GFUS CTSF RPS7 SEMA3B C1R CRYBB1 GPLD1 COL22A1 SELENOP WIF1 SERPINF2 CFHR5 CADM2 CA1 ITIH3 AASDH SERPINA6 NTM APOF CLCNKB DPYSL2 APOM KRT80 SPRR1A VWF RNH1 AFM CFL1 ANGPTL4 OMD PEBP1 REG1A SCG5 CNNM2 BCHE LMNA PLXDC2 SCG2 CRTAC1 SEMA4B PROC SERPINE3 GAPDH FBN1 HPR PSMB4 C8B HSP90AB1 FN1 TALDO1 THY1 PPBP CD59 RS1 YWHAZ NRP1 NPC2 TMEM132C EPB41 VSTM2A SPTB FGFBP2 APOA4 OMG SPOCK1 PEBP4 LGALS1 SPOCK2 FUCA1 LDHA NAP1L1 APOC1 EXTL2 LAMC1 LRP1 SPTA1 SLC38A10 ITIH5 PHPT1 GBA1 CFHR2 SERPINA7 SERPIND1 LYNX1 APOC4 ATP1B2 GALNT1 ADD1 CLN5 HEBP1 SERPINB1 PITHD1 GNS TUBB GDI1 NRXN3 SEMA7A FRMPD1 HSP90B1 MMRN2 S100A11 SDF4 ACAN ARSA C1RL TGOLN2 CETP TNR MT1G PSMB3 SPON1 USP5 FBLN2 FCGBP PNP LPA C4B COL9A3 LAMP2 GAA BTD CARTPT YIPF3 LOC102723407 AK1 CRYGS TTN NBL1 GAS1 LRIT1 C1QA TCN2 F13B NRCAM EEF2 GALNT2 EZR KNG1 KRT73 GALC FBLN1 QSOX2 FABP1 DBI PRKCSH PRCP IDS CHRDL1 RNASE2 FSCN1 KRT10 FAM20C PPT1 ALAD MSN VASN HGFAC SPINK4 HGF ANK1 SLC3A2 DHX9 NOTCH2 MATN4 LRP2 PRAP1 XYLT1 PTMA GUCA2A COL18A1 SEMA3F PDE5A ADSL SERPINA5 CTSS MDH1 TGFB2 HBZ SERPINC1 LYVE1 H2BC12 FRZB PTN PSMA1 TNC MEGF8 KRT1 CLUL1 PIGR GSS HNRNPA1 NME1 DSG2 MBL2 WFDC2 NDUFAF5 F11 SAA1 PRNP RNASET2 SLC4A1 CCS CA3 HBG1 PSMD9 COL4A1 HSPA13 CADM1 HBA1 IMPG1 LCP1 CALM3 APOL1 PGD CRYAB PLBD2 APOC3 LTA4H KRT78 DDI2 SNED1 NDST1 PKM SCGB1A1 CDHR1 CTSH GPX3 CTSZ FGA RNASE1 RAB14 AGRN PROZ SBSN IL1RAP S100A9 GRIA4 FGB GFAP STIP1 KRT6A MASP2 GPR37 GGCT CCL14 MTPN PLXNB2 FLG2 YWHAG IL18BP YWHAH HAGH HABP2 OLA1 LCN1 SCG3 B2M KRT18 SERPINE1 FSTL4 EFEMP1 NCAM1 PPIA S100A7 POF1B SERPINF1 PTPRZ1 THBS2 PLXDC1 MAN2A2 ALB ADD2 CADM4 DNASE2 TWSG1 ALDH1A1 ECM1 DSC2 SELL COL6A2 IGFBP5 MYLK AGA UBE2NL KLKB1 F5 RARRES2 PLD3 QPCT PCMT1 HSPB1 ST13 FTL GALNT10 GNPTG CD93 DDT MEGF10 TTR CHI3L1 MAN1C1 GOLM1 NEU1 ENO1 VCP FUCA2 HNRNPH1 UBE2L5 PIP NELL2 SERPING1 IMPG2 F10 DSP SPTAN1 SST FLT1 VGF IGF2 S100A8 APOB TIMP2 HS6ST1 ACTA2 CTSB KRT6B TXN BASP1 COLEC12 NAALADL2 F9 COL9A1 PGK1 MCAM SOD1 PRDX2 KRT81 SOD2 KRT77 LDHB TGM4 ADA2 HRG CSF1R ECRG4 CPE CPQ HTRA1 TIMP1 LGALS3BP CD47 PROS1 FCN2 BCAN EPDR1 IFI30 NFASC CRYBB2 METRNL AZGP1 OPTC LEFTY2 STC2 MASP1 RPIA PCYOX1 F2 WFDC1 CTSL ARF3 METRN POTEJ HINT1 IGFBP6 APOD PAPPA2 VIM AKR1C3 COL9A2 COMP NEO1 TYRP1 SEMA3A TKT CLEC3B CAP1 FCN3 SPARCL1 COL6A3 ARL13B CRYBA1 DIPK1C SERPINE2 A1BG EEF1A1 PDIA3 JAM2 DBH PRDX6 AGT CD99 GOLIM4 TNFRSF12A F12 KRT9 WDR11 ERAP1 CD55 ENPP2 SEZ6L2 MANBA CFD GM2A TPP1 LTF ANG MB COL11A1 DHRS9 CHI3L2 TCP1 MAN1A1 P4HB SHBG NCAN SOD3 TAGLN2 SCUBE1 FKBP1A COL6A1 CDH5 SPOCK3 CFP SULF1 APCS CST3 PCOLCE MTAP B3GALNT1 ENO2 PTGDS JUP PLOD1 PAPLN PTGR3 OLFML3 RAB5C COTL1 NLGN1 PTPRG GAS6 NUCB1 LMAN2 INHBC TTLL12 H3C1 RLBP1 LBP CTSD MMP2 CPB2 GC LRP11 OLFM2 SERPINA1 TPM1 AHSG SIRPA SEZ6L ATP6AP2 GPI LTBP3 CRB1 QSOX1 UBE2V1 THBS1 ACTB C4BPB SCRG1 CDH1 PPIB PZP MGAT5 CAT AMBP TPI1 MDN1 ITIH4 MAN2A1 BCOR SLIT1 CNTFR ABHD14A MYOC PLG MST1 HSPG2 C7 BCAM DCD ICAM1 APP PFN1 ITM2B CD163 COLEC10 ABCB9 RELN AHSP DNAJC3 ABI3BP HEXA FSTL5 MGAT1 RPS27A HEG1 SLC2A1 KPRP ANXA1 KDR ADIPOQ C8A PON1 MUCL1 SAA4 F13A1 RNASE4 HLA-DQA2 KRT17 GCLC PSMB7 CRABP1 SERPINA3 S100A6 NAGA KRT14 SAE1 PAM APLP1 CALML5 HMBS COL3A1 VSTM2B BOLA2 A2M TGFBI BLVRA CFHR3 GDI2 C1QTNF3 PROCR PF4V1 EFEMP2 SPP1 C3 CKB HPX PCSK1N PCSK2 C4A IGFBP2 APOA2 PPP2CA CHGA ALDOC COL2A1 CRISP3 RAC2 DPP7 APOH LSAMP EGLN2 STC1 IGLL1 UBA1 PSMB5 NRXN2 MINPP1 LGALS3 SFRP2 TRIM3 TNXB LINGO3 BLMH GPR37L1 CFH DSG1 GP1BA NSFL1C TMEM132A VCAN PTPRF DKK3 MMP14 DEFA1 COLEC11 MACO1 CLIC1 ALDOA S100A4 C5 CD5L H4C1 CPN2 GSN ANXA5 ADAM9 CPAMD8 CDH2 TMOD1 DCN LRG1 LEAP2 MARCKS ITIH1 SNCA VTN PFKL NPTXR C1QB MPZ PARK7 C1S IGFALS GLO1 DMTN FTH1 APLP2 APOA1 NEGR1 C1QL1 CDH6 EPB42 TUBA1B CDH13 APEH ZNF648 COCH MDK KRT16 CNDP1 LAMB2 CASP14 HBB CLSTN3 FABP5 B4GAT1 GDF11 PSMA6 CDC42 ASAH1 C4BPA ORM1 PTPRS MFGE8 PRG4 PSMB6 RBP4 PSMD2 GSTP1 CHGB CALR HYOU1 CTBS HPRT1 DAG1 TMED4 PSMA4 CNTN4 FBLN5 TRH FSTL1 LTBP2 AHNAK NUCB2 HRNR TF CAPG STOM WARS1 CPVL AQP1 H1-3 RTBDN HEXB POSTN ERP44 FAM3C PRDX1 YWHAB SFRP1 CST6 DMKN BPGM DPT C2 APOE CA2 CALB2 CTSA PEPD YWHAE

Column: 12886_2026_4847_MOESM2_ESM.xlsx-B_VS_A-GeneName
Genes (739): CPB2 PLG VWF PCSK2 C5 PSMB7 DBI CD55 SELL LSAMP NAGA MB LEFTY2 CADM4 SCUBE1 CAT KRT14 HP THBS1 IDH1 CP PTPRF NBL1 IMPG2 FLT1 GDI1 SAE1 CFB OMG SLC38A10 HYOU1 ING2 CDH2 PIP COL1A2 TXN AHSG CDH13 SEMA3F KRT8 CADM2 FLG2 BTD CADM1 PFN1 CNTN4 CD93 RBP4 CTSF PTGR3 PEPD HBB OLA1 MDH1 PCYOX1 CRP C9 SOD1 A1BG STC2 MFGE8 YWHAH BLMH GPI LGALS1 PPIA PDIA3 EPDR1 ENO1 C8G MATN4 SERPINE3 TTN AMBP GFAP PSME2 AGA KRT1 C4A HBA1 AASDH SPOCK2 PPIB NPC2 C4BPA CD5L PRDX1 BCAM CLCNKB COL11A1 VCAN CLU ANGPTL4 PRG4 CD14 KRT2 CTSZ SCG2 TRH SPARCL1 GGH MUCL1 CTSA NRP1 SCGB1A1 CRYAB CD99 SORCS1 BCAN CRTAC1 SPTB PARK7 LBP MASP2 KPRP THBS4 MSN GC CA3 GAS6 GOT1 CFHR2 UBE2L5 PRNP HRG ZNF648 SOD3 APEH CRYAA LYVE1 SERPINA1 SDC4 PSAP SPON1 ADD2 ATP6AP1 MYOC CETP SNCA PGLYRP2 ACTA2 MGAT5 POF1B SBSN PROCR CNTFR LEAP2 GAPDH COL9A1 CFD WFDC1 EEF2 VCAM1 KRT5 PPT1 CHI3L2 MACO1 SERPINA10 CNDP1 PAPLN RELN ECRG4 STC1 FSTL5 PGK1 C6 CLSTN2 ANG PRCP FUCA2 DPP7 LCN2 ACTB PROZ GGCT NRCAM SCGB1D1 ALDOC KRT16 TPI1 SEMA7A FRMPD1 GPR37 HINT1 CARTPT DIPK1C HEXA DSG1 YWHAG PZP TRIM3 GSS RAB1A CFP SERPINA3 AHNAK YWHAE CLIC1 EXTL2 METRN KRT6A PSMB4 COL6A1 YWHAZ CTSL SPP1 DDI2 TPP1 GNS AQP1 CSTA NCAM1 CNTN1 IGFBP4 ITIH1 ABI3BP APLP2 NME1 MT1G PI16 VASN SEMA3B EFEMP2 FBLN1 DCD APOH C2 TALDO1 HGF CDH1 FCGBP APOC1 DSC1 GDI2 FSCN1 TTLL12 KRT18 SCG5 HLA-DQA2 KLKB1 PON1 TGFBI JCHAIN HSPD1 TGOLN2 IL1RAP COL4A2 PITHD1 ARF3 WFDC2 PSMD9 CTBS B4GAT1 SERPINA4 FAM20C UBA1 PDE5A ITIH5 CSTB NDST1 C8A APOC2 ARSA APLP1 CA2 SERPINC1 ST13 FTH1 COMP SERPINA7 HBG1 LMAN1 HEXB USP5 NUCB1 RBP3 AHSP INHBC C4B ITIH4 PRDX2 C8B NELL2 RAB5C FBN1 CDC42 S100A4 IGFBP5 MMRN2 YIPF3 OLFM2 CALM3 CHGB LPA PLXNB2 LAMB2 CHGA CNNM2 SLC3A2 COL2A1 PRAP1 HPX QPCT IGFBP7 AGT B3GALNT1 TPM1 COL18A1 CSF1R F11 RAC2 DNASE2 HBD LTBP2 ADIPOQ ORM1 CHI3L1 PGD FKBP1A LMAN2 ABCB9 CD47 PCSK1N TCN2 FRZB CTSD PSMA4 ERP44 IDS F10 COL3A1 OPTC DSC2 GAS1 ASAH1 RNASET2 APOA4 LASP1 CLUL1 MBL2 APOA1 TCP1 CPN2 EGLN2 F12 PF4V1 IL18BP MMP2 MDK PHPT1 F13B SLC4A1 DDT HSP90B1 MAN2A2 FGA PIGR PLXDC1 PSMA6 SCG3 CDON RNASE4 ADSL CFI GOLM1 CTSH TAGLN2 RNASE2 NTM IGF2 PRELP C1QB LGMN PNP ANK1 LGALS3BP SLIT1 CPAMD8 GOLIM4 TREML1 MAN1A1 BASP1 NAP1L1 SERPINI1 SELENOP PKM TUBB PAM APOL1 NEU1 C3 TUBA1B KRT78 PLBD2 LDHB IGFBP6 FSTL1 PLD3 OAF BPGM PTPRS KRT9 BLVRA WDR1 LYZ VCP POSTN TGM4 AGRN GRN KRT80 MST1 COL1A1 GSTO1 H3C1 LCAT HSPA5 CFH HSPA8 SEZ6L FUCA1 C1RL HEBP1 ATP1B2 ORM2 RNASE1 RTBDN GALNT1 ATP6AP2 P4HB HEG1 DMTN PEBP1 CFHR3 CD44 BLVRB NFASC MGAT1 COL9A3 FBLN2 HAGH EPB42 KRT17 HPRT1 SERPINE2 HNRNPH1 TKT FABP5 CUTA GFUS KNG1 IMPG1 DHRS9 ALDOA PTMA SLC2A1 UBE2NL PRKCSH CTSS APOC4 HAPLN3 CPN1 RAN NLGN1 IGFBP3 H2BC12 SPOCK1 HRNR GALC SPTA1 APOF TWSG1 CFHR5 CRYBB1 VIM UBE2V1 CDHR1 CRYBA1 CLEC3B SERPINF1 TNXB TTR SAA4 TF VGF RPS27A SEZ6L2 DMKN PPBP S100A9 COL4A1 HS6ST1 H1-3 ACLY FGB CDH6 NRXN3 NRXN2 HTRA1 SELENOF ANXA1 CTSB PTGDS HABP2 IFI30 LRP11 TNR LRIT1 LUM GLO1 CKB C1QC TNC CLSTN3 PRDX6 ATRN WARS1 GP1BA SERPINF2 DCN HSPG2 FGFBP2 CAP1 LCN1 PCMT1 HNRNPA1 GSN PLXDC2 IL6ST FN1 KRT6B SERPINA5 S100A6 GSTP1 COTL1 LCP1 SDF4 RARRES2 CD59 PSMB6 GANAB CRB1 SNED1 IGFALS QSOX1 KRT10 ITM2B DSG2 EEF1A1 JUP APOC3 SERPING1 PIK3IP1 A2M FTL ITIH2 CLSTN1 SOD2 RNH1 LMNA CST6 FSTL4 HSPB1 SFRP2 GM2A RPIA C1QTNF3 GDF11 GALNT10 TIMP2 HSPA13 ENPP2 TMEM132C SCRG1 BCHE PEBP4 ERAP1 GUCA2A H4C1 CAPN1 CLN5 REG1A LRP1 TIMP1 EFNB2 SST SERPINE1 COLEC10 CPE COCH SERPINA6 S100A7 TYRP1 GPX3 COL22A1 SELENBP1 F5 MAN1C1 GPR37L1 COLEC11 LDHA SFRP1 KRT81 ANXA2 CPQ CCS S100A8 C1QA APCS LINGO3 KDR LYNX1 C4BPB GCLC CAPG FGG HGFAC APOD ALAD FCN3 NEGR1 MMP14 CD163 CST3 LTBP3 PDCD6IP SUN3 IARS1 ECM1 LRP2 MINPP1 SERPIND1 ITIH3 NCAN PAPPA2 MTPN KCTD12 GBA1 DHX9 ADA2 LGALS3 CALML5 ICAM1 PLTP C1S LRG1 FAM3C NSFL1C C1R MDN1 CCL14 APP PROC COL9A2 PSMB3 DAG1 CA1 SIAE CRISP3 SPARC PTPRZ1 CRYBB2 WIF1 F13A1 IGFBP2 DEFA1 ALB AZGP1 SEMA4B PCOLCE CFL1 SEZ6 CHRDL1 IGLL1 F9 SHBG ALDH1A1 EPB41 VTN FABP1 GRIA4 C7 LTF VSTM2B SAA1 SEMA3A PROS1 DSP APOE MEGF8 MASP1 MAN2A1 GALNT2 KRT73 CDH5 RAD23B HSP90AB1 MANBA STOM PTN GPLD1 F2 CRYGS MPZ DPT LACRT YWHAB EFEMP1 FBLN5 ANXA5 TNFRSF12A AFM OMD B2M APOB OLFML3 PTPRG ABHD14A FCN2 FETUB CHL1 LAMP2 NPTXR LOC102723407 DKK3 TGFB2 RAB14 APOM PLOD1 HPR COL6A3 OLFM1 CALR COLEC12 AK1 APOA2 GAA RS1 MCAM

Column: 12886_2026_4847_MOESM3_ESM.xlsx-Sheet1-GeneName
Genes (59): VSTM2B NSFL1C BLVRB GUCA2A RBP4 F5 DSP C9 HPX REG1A KRT78 YWHAZ CDC42 OLA1 HAGH KRT5 SERPINA3 KRT10 ANXA2 CFHR2 DMKN KPRP KRT80 STC1 IDH1 C8G POSTN PSME2 MSN APOH LRG1 FTL ACTA2 DPT COL4A2 KRT73 RNASE2 PSMA4 KRT1 COL1A1 SELENOP LDHB BASP1 PIK3IP1 KRT2 AHNAK COL3A1 PRAP1 FLG2 ANXA5 KRT9 YWHAB DHRS9 RAC2 TXN DSC1 AMBP LEFTY2 PFN1

Column: 12886_2026_4847_MOESM5_ESM.xls-Sheet1-Unnamed_2
Genes (30): HPX AMBP RBP4 KRT1 BLVRB SELENOP FTH1 TXN TF CLEC3B OLA1 C8G FTL LRG1 PSME2 LDHB GPX3 F5 PFN1 YWHAZ CFHR2 AHSG APOH HAGH GAPDH C9 SERPINA3 COL1A1 KRT5 KRT9

Column: 12886_2026_4847_MOESM6_ESM.xlsx-PRM肽段定量结果-PG_GeneId; 12886_2026_4847_MOESM7_ESM.xlsx-PRM蛋白定量结果-PG_GeneId
Genes (23): PFN1 CFHR2 C9 HPX TXN LRG1 AHSG FTL CLEC3B KRT5 GAPDH AMBP SELENOP TF GPX3 KRT9 KRT1 C8G RBP4 SERPINA3 F5 LDHB APOH
